Source: Rummagene, which extracts columns of genes from supplementary tables. Genes are given as human symbols even where the study used another organism, and not in the table's order.

Genes (19): BCL11A, FCRLA, CAMK4, FCER2, POU2AF1, MGAT5, CCR7, SPIB, BTLA, CD79B, RASGRP3, FCRL1, CXCR5, CR2, BANK1, CCR6, NT5E, CD27, BLNK
Column: v1.xml-Table_2-Gene_Symbol

Paper: PMC8011932
